Source: Rummagene, which extracts columns of genes from supplementary tables. Genes are given as human symbols even where the study used another organism, and not in the table's order.

Genes (7): ECHDC1 FAT1 FUT5 MAD1L1 MBOAT1 SYNE1 TRPM3
Column: v1.xml-Table_2-Unnamed_2

Genes (6): ANKS1B FHIT GDAP1 IFNLR1 PDGFRA SORCS2
Column: v1.xml-Table_3-Unnamed_2

Paper: PMC3178836
